Gene lists read by software from the paper's tables and supplementary files (Rummagene). Names were converted to human gene symbols, whatever the organism studied; row order is not kept.

Genes (2220): A2M A4GALT AACS AADAT AAMDC AASS AATF ABAT ABCA1 ABCA10 ABCA2 ABCA3 ABCA5 ABCA6 ABCA7 ABCA9 ABCB6 ABCD1 ABCD4 ABCG1 ABHD1 ABHD12 ABHD13 ABHD3 ABI3 ABTB1 ABTB2 ABTB3 ACAA1 ACACA ACADSB ACAT1 ACAT2 ACCS ACER3 ACKR3 ACO1 ACOD1 ACOXL ACP2 ACP5 ACP6 ACRBP ACSF2 ACSL1 ACSL4 ACSL5 ACSS2 ACSS3 ACTG1 ACTG2 ACTN1 ACTR1B ACVR1B ACVR2B ACVRL1 ACYP1 ACYP2 ADA2 ADAM19 ADAMTS14 ADAMTS5 ADAMTS7 ADAMTSL4 ADAP2 ADCK1 ADD3 ADGRE1 ADGRE5 ADGRF5 ADGRG5 ADM ADORA2A ADORA3 ADSS1 AEBP1 AEN AGA AGMAT AGO4 AGRN AHCY AHCYL2 AIFM2 AK4 AK8 AKAP12 AKIP1 ALCAM ALDH16A1 ALDH6A1 ALDH7A1 ALDH9A1 ALKBH7 ALOX5 ALPK1 ALS2CL AMER1 AMIGO3 AMOT AMPD2 ANGPT4 ANKRD10 ANKRD16 ANKRD22 ANKRD29 ANKRD33 ANKRD33B ANKRD37 ANKRD66 ANKS3 ANTKMT ANTXR2 ANXA1 ANXA3 ANXA6 AP1B1 AP1S2 AP2M1 AP3B1 AP4S1 APBA1 APCDD1 APH1B APLN APOA4 APOBR APOLD1 APPL2 AQP9 ARF5 ARG2 ARHGAP12 ARHGAP15 ARHGAP18 ARHGAP22 ARHGAP25 ARHGAP26 ARHGAP27 ARHGAP35 ARHGAP45 ARHGEF1 ARHGEF10 ARHGEF10L ARHGEF16 ARID1B ARID3A ARL13B ARL6IP1 ARL6IP5 ARMCX6 ARMH4 ARRB2 ARRDC2 ARRDC3 ARSA ARSJ ARSK ARTN ASAH1 ASAP3 ASB9 ASCL2 ASF1B ASGR2 ASNS ASPA ATCAY ATF3 ATG4C ATG9A ATOSA ATP11A ATP11B ATP13A2 ATP13A3 ATP1A1 ATP23 ATP2A3 ATP2B1 ATP2B4 ATP6V0A1 ATP6V0D2 ATP6V1B2 ATP8B4 ATRAID ATXN7 AUTS2 AVIL AZI2 B3GALT4 B3GLCT B3GNT3 B9D2 BABAM2 BACH1 BAD BAIAP2 BAK1 BATF BATF2 BATF3 BAZ1A BCAR3 BCAS4 BCCIP BCKDHB BCKDK BCL2A1 BCL2L14 BCL2L15 BCL2L2 BCL9 BDH2 BEND6 BEST1 BFAR BHLHE40 BICD1 BIN1 BIRC3 BLM BLTP2 BLTP3A BLVRA BMAL1 BMP1 BMS1 BMX BNC2 BNIP3 BOLA1 BOLA3 BPHL BPI BRD8 BRINP1 BST1 BTBD6 BTG3 BYSL C11orf24 C15orf40 C19orf38 C1GALT1 C1QA C1QB C1QC C1QTNF1 C1S C1orf159 C2orf42 C2orf68 C3 C3AR1 C5AR1 C5AR2 C5orf15 C5orf63 C6orf132 C6orf62 C8orf33 CA12 CA2 CABP1 CABYR CACNA1F CACUL1 CADM1 CADM4 CALCOCO1 CALCRL CAMK1 CAMK1D CAMK1G CAMK2N1 CAMKK1 CAP2 CAPN2 CAPN3 CAPS CARD10 CARD14 CARMIL1 CASKIN1 CASP4 CASP7 CASS4 CAST CAT CATIP CAV2 CAVIN3 CBR3 CBX7 CCBE1 CCDC150 CCDC152 CCDC183 CCDC184 CCDC187 CCDC22 CCDC30 CCDC50 CCDC78 CCDC80 CCDC88A CCDC88B CCDC88C CCL14 CCL2 CCL20 CCL22 CCL4 CCL5 CCN2 CCN6 CCND1 CCND3 CCNG1 CCNG2 CCNYL1 CCPG1 CCR6 CCR7 CCRL2 CCSER1 CD163 CD19 CD300E CD38 CD4 CD40 CD44 CD59 CD63 CD68 CD72 CD74 CD80 CD82 CD84 CD86 CDA CDC37L1 CDC42EP1 CDC42EP2 CDC42EP4 CDC42EP5 CDC50A CDCA7 CDCA7L CDCP1 CDH15 CDH17 CDK12 CDK17 CDK19 CDK6 CDKN2C CDKN2D CDON CDR2 CEBPE CEND1 CENPM CEP135 CEP83 CFAP126 CFAP69 CFDP1 CFLAR CFP CH25H CHCHD10 CHD1L CHD4 CHD5 CHEK2 CHI3L2 CHM CHN1 CHP1 CHPT1 CHRAC1 CHRNB1 CHST15 CHST3 CIAO2B CIART CIB2 CIMIP5 CITED2 CLCC1 CLCF1 CLCN5 CLDN1 CLEC10A CLEC12A CLEC1A CLEC4A CLEC4G CLEC5A CLEC7A CLIC2 CLIP2 CLMN CLN6 CLUH CMBL CMKLR1 CMPK2 CMSS1 CMTM4 CNDP2 CNKSR3 CNN3 CNNM3 CNOT6L CNPY3 CNPY4 CNRIP1 CNTFR COL27A1 COL5A1 COL6A1 COL6A3 COLEC12 COMMD8 COP1 COQ8A COXFA4L3 CPA3 CPD CPLANE2 CPM CPNE1 CPNE2 CPNE8 CPOX CPT1A CRABP2 CREB3L3 CREBRF CREG1 CRISPLD2 CRKL CROT CRTAP CRY2 CRYBB1 CRYL1 CSAD CSF1 CSF1R CSF2 CSF3 CSGALNACT1 CSN1S1 CSPG5 CTDSP2 CTDSPL CTNNBIP1 CTNS CTPS1 CTSC CTSF CTSS CTTN CTTNBP2 CUBN CUL4B CX3CL1 CXCL13 CXCR5 CYB561A3 CYB5A CYB5D2 CYBRD1 CYP1A1 CYP20A1 CYP27A1 CYP27B1 CYP2U1 CYTH2 D2HGDH DAAM1 DAB2 DAG1 DARS1 DBP DBT DCAKD DCBLD1 DCLRE1B DCSTAMP DCXR DDAH2 DDB1 DDI2 DDX10 DDX11 DDX25 DDX39A DDX51 DEK DELE1 DENND3 DEPDC5 DEPDC7 DEPTOR DERL3 DESI1 DEXI DHDH DHRS3 DHRS7 DHRS9 DHX33 DHX40 DIXDC1 DKC1 DLG1 DLG4 DLK2 DLX4 DMP1 DMXL2 DNA2 DNAJC12 DNAJC16 DNAJC4 DNM1 DNTTIP2 DOCK6 DORIP1 DPH1 DPM3 DPP9 DPYD DRAM2 DRC10 DRC11 DSE DST DTNB DTWD2 DTX1 DTX4 DUSP16 DUSP18 DUSP26 DUSP4 DUSP7 DYNC1H1 DYNLRB2 DYRK1B DYRK3 EARS2 EBF4 EBI3 EBP ECE1 EDA EDN1 EDNRB EEF1AKMT3 EEIG1 EEPD1 EGR2 EHBP1L1 EHD4 EHF EHHADH EIF1 EIF2B3 EIF3J EIF5A2 ELAC2 ELL2 ELL3 ELN ELOVL5 EMB EMC10 EMC9 EMILIN1 EMP1 EMP3 ENC1 ENO3 ENO4 ENPP1 ENPP2 ENPP5 ENTPD7 ENTREP3 EOGT EPAS1 EPB41L3 EPB41L5 EPHX1 EPHX3 EPOR EPS8 ERAS ERCC3 ERCC8 ERMP1 ERO1A ERP29 ESRRA ETFBKMT ETV2 ETV3 ETV3L EVA1C EVI5 EVI5L EXOC6B EXT1 EZH1 EZR F11 F12 F13A1 F2R F2RL1 F2RL2 F3 FABP4 FABP5 FADD FADS1 FADS2 FADS3 FAM114A1 FAM117A FAM135A FAM162A FAM167B FAM171A2 FAM177A1 FAM181B FAM185A FAM186B FAM20C FAM219A FAM222A FAM222B FAM89A FANCA FANCE FAR2 FARSA FARSB FAS FASN FASTKD3 FAT1 FBH1 FBXL19 FBXL2 FBXL20 FCGRT FDX1 FDXACB1 FER1L5 FEZ1 FFAR2 FGD1 FGD3 FGD4 FGF1 FGFRL1 FGGY FGL2 FGR FHL3 FILIP1 FILIP1L FKBP5 FKBP7 FKBP9 FLI1 FLNA FLNB FLT1 FLT4 FMNL3 FNDC4 FOLH1 FOLR2 FOS FOSL1 FOXO4 FOXP4 FOXRED2 FOXS1 FRMD4A FRMD4B FRS2 FSCN1 FUBP1 FUCA1 FURIN FUT8 FYN G0S2 G6PD GAB1 GABARAPL1 GABARAPL2 GADD45A GADD45G GALM GALNT10 GALNT12 GALNT3 GALNT7 GAMT GAPT GAREM2 GARNL3 GAS1 GAS2L3 GAS6 GAS7 GATAD2B GATM GBP5 GCC1 GCDH GCH1 GCLM GCNT1 GCNT2 GCNT4 GDA GDAP1 GDNF GDPD1 GEMIN7 GHDC GJB2 GLA GLB1 GLIPR1 GLOD4 GLT1D1 GM2A GNAI1 GNG7 GNL2 GNL3 GOLGA1 GOLGA7B GOLPH3L GON7 GPAA1 GPAT3 GPATCH4 GPBAR1 GPC1 GPD2 GPNMB GPR132 GPR137 GPR155 GPR160 GPR183 GPR34 GPR84 GPSM2 GPT2 GPX3 GPX7 GRAMD1A GRAP2 GRHL1 GRHPR GRIN2C GRK5 GRN GRWD1 GSAP GSE1 GSTZ1 GTF2H1 GTPBP4 GUSB GXYLT2 GYG2 GYPC GZF1 H1-2 H2AC20 H2AJ H2AZ2 H2BC15 H2BC21 H2BC5 HAAO HACD4 HADH HAGHL HARBI1 HAS2 HBP1 HCFC1R1 HCK HCN2 HCRTR1 HDAC11 HDAC4 HDAC6 HDGFL3 HDHD3 HECA HEG1 HES2 HESX1 HEXIM1 HFE HGF HHEX HIBADH HIC2 HIF1A HINT2 HIP1R HIPK4 HIVEP1 HIVEP2 HIVEP3 HK1 HK2 HLA-DMA HLX HMOX2 HNMT HOOK2 HOPX HOXB3 HPCAL1 HPCAL4 HPSE HR HRH1 HRH2 HS3ST6 HS6ST1 HSD11B1 HSD11B1L HSD17B11 HSD17B14 HSD3B7 HSPA12B HSPA1B HSPG2 HTRA1 HVCN1 HYAL2 HYKK IAH1 ICA1 ICAM3 ICAM5 IDS IER3 IFI44 IFI6 IFIH1 IFIT2 IFIT3 IFIT5 IFNGR1 IFRD1 IGF1 IGF1R IGFBP4 IGLON5 IGSF3 IKBIP IKBKE IKZF3 IL10 IL10RA IL11RA IL12B IL12RB2 IL15 IL17RC IL17REL IL1A IL1B IL1R1 IL1R2 IL1RN IL23A IL23R IL2RA IL2RB IL36A IL36B IL36G IL4I1 IL4R IL6 IL6R IL7 IL7R INF2 ING2 INPP4B INPP5B INPP5J INTS2 IP6K1 IPCEF1 IPO4 IPO7 IQGAP2 IRAK2 IRAK3 IRF1 IRF8 ISCU ITGA4 ITGA5 ITGAV ITGB4 ITGB5 ITGB6 ITGB8 ITIH4 ITM2B ITPR3 ITSN1 IVD IVNS1ABP JAG1 JAK3 JAM2 JAM3 JAML JMJD7 JMY JPH1 JPH2 JUNB KANK1 KANSL1L KAT8 KATNAL1 KBTBD6 KCNC1 KCNC3 KCNH2 KCNJ15 KCNT1 KCP KCTD7 KDELR1 KDELR3 KDM6B KDM8 KHK KIAA1671 KIF13A KIF17 KIFC3 KLF10 KLF11 KLF15 KLF4 KLF7 KLHL13 KLHL22 KLHL24 KLHL33 KLHL7 KMO KNOP1 KRABD3 KRAS KREMEN1 KRI1 KTN1 KYNU L3MBTL3 LACTB LAMB3 LAMTOR2 LAP3 LAPTM4A LAT LAYN LBH LCOR LDHA LEPROTL1 LETM2 LGALS3 LGI3 LGMN LHFPL2 LIF LIG1 LIG3 LIMA1 LIMD1 LIN7C LIPA LIPE LMAN2L LMO2 LMTK1 LMTK3 LPAR2 LPAR3 LPAR6 LPL LPO LPP LPXN LRCH1 LRCH3 LRFN1 LRFN3 LRFN4 LRP3 LRP8 LRRC28 LRRC31 LRRC45 LRRC59 LRRC71 LTA4H LTBP2 LTBP3 LTF LVRN LXN LY6E LY86 LY9 LYG2 LYN LYPD3 LYRM2 LYST LYVE1 MAD2L2 MADCAM1 MADD MAF MAF1 MAFF MAFG MAGEE2 MAGEF1 MAGEH1 MAGIX MAGT1 MAMDC2 MAN1B1 MAN1C1 MAOA MAP1A MAP1B MAP1LC3A MAP1S MAP2K5 MAP3K12 MAP3K3 MAP3K6 MAP3K8 MAPK11 MAPK12 MAPK7 MAPRE3 MARCKS MARCKSL1 MARS2 MARVELD2 MAT2B MATK MBD5 MBOAT1 MCCC1 MCEMP1 MCOLN2 MCOLN3 MCRIP2 MDFI MDFIC MDM4 MDN1 MECR MEDAG MEF2B MEF2C MEFV MEN1 MERTK METAP1D METTL1 METTL21A METTL23 METTL27 MEX3B MFHAS1 MFNG MGST1 MICAL3 MICALL1 MIER2 MILR1 MIMS2 MINDY3 MIX23 MLKL MLLT3 MLPH MMAB MMUT MN1 MOB3B MOCOS MOGS MOSPD1 MOSPD3 MOV10 MPC1 MPI MR1 MRC1 MRC2 MRM3 MRPL15 MRPL45 MRPS28 MRTFB MS4A1 MS4A3 MS4A7 MSC MSR1 MSRB2 MSRB3 MST1R MTA3 MTFR1 MTHFD1L MTURN MUC1 MX2 MXD4 MXI1 MYBBP1A MYBPC2 MYCL MYH10 MYH9 MYLK MYO18A MYO19 MYO1B MYO1C MYO1E MYO1G MYO5C MYOF MYOZ1 MZB1 N4BP1 N4BP2L1 N4BP3 NAAA NADSYN1 NAGA NAIP NAPRT NAPSA NAT10 NBR1 NCAPD2 NCF4 NCOA4 NCSTN NDP NDRG1 NDRG2 NDUFAF2 NDUFAF4 NDUFAF6 NECAB2 NECAB3 NECAP2 NECTIN1 NEDD4 NEDD4L NEDD9 NEK7 NEK8 NELFCD NEMP2 NENF NEU3 NEURL2 NEXN NFE2L3 NFIA NFIL3 NFKB1 NFKB2 NFKBIA NFKBID NFKBIE NFRKB NHEJ1 NHERF1 NHLRC1 NHLRC2 NHLRC3 NHP2 NIBAN1 NIFK NINJ1 NIP7 NIPAL2 NIPAL3 NKG7 NKRF NLE1 NLK NLN NLRC3 NLRC4 NLRC5 NLRP12 NLRX1 NMB NME3 NMI NNT NOC4L NOCT NOD1 NOD2 NOL6 NOL9 NOLC1 NOP14 NOPCHAP1 NOS2 NPC2 NPL NPM3 NR2F6 NR4A1 NRG1 NRN1 NRP1 NT5C3A NT5C3B NT5DC1 NT5DC2 NT5DC3 NTNG2 NUB1 NUCB1 NUCKS1 NUDCD2 NUDT14 NUDT22 NUDT9 NUFIP1 NUFIP2 NUP210 NUP35 NXF1 NXPE4 NXT2 OAF OAT OCIAD2 ODAD4 OGFOD3 OGFRL1 OLA1 OMG OPTN OS9 OSBPL1A OSBPL3 OSGIN1 OTUD7B OXSM P2RY11 P2RY12 P3H3 P4HA2 PACC1 PADI3 PADI4 PADI6 PAFAH2 PAIP2 PALM2AKAP2 PAQR6 PAQR7 PARP12 PARP14 PARP3 PASK PATL2 PAX8 PBX3 PBXIP1 PC PCCA PCCB PCK2 PCMTD2 PCNA PCOLCE2 PCP4L1 PCYOX1 PDCD1 PDCD4 PDE1B PDE2A PDE3B PDE4B PDE7A PDE7B PDE8A PDGFC PDGFRL PDHB PDIA3 PDIA5 PDK2 PDK3 PDK4 PDLIM7 PDPN PDXK PEAK3 PECAM1 PEF1 PELI3 PEMT PEPD PES1 PEX11B PFAS PFKFB2 PFKL PGBD5 PGK1 PGLYRP2 PGRMC1 PHACTR1 PHACTR2 PHACTR4 PHF12 PHF21A PHF23 PHF7 PHGDH PHLDB1 PHTF2 PHYHD1 PIERCE1 PIEZO1 PIGH PIGK PIGS PIGW PIGX PIK3AP1 PIK3C2B PIK3CD PIK3IP1 PIK3R5 PIK3R6 PIP4K2C PITHD1 PITPNM2 PJA2 PKD2 PKIB PKIG PKN3 PKP4 PLA2G4F PLA2G7 PLAC8 PLAGL2 PLB1 PLBD1 PLD3 PLD4 PLEK2 PLEKHA6 PLEKHN1 PLOD2 PLPP1 PLPP6 PLSCR4 PLTP PLXDC1 PLXDC2 PLXNA1 PLXNA3 PLXNC1 PMP22 PNKD PNO1 PNPLA2 PNPLA6 PNRC2 PODNL1 PODXL2 POFUT3 POLD2 POLR1F POLR3B POLR3D POMT2 POP1 POP5 PORCN POU2F2 PPA1 PPARA PPARG PPEF2 PPFIBP2 PPIB PPIF PPM1D PPM1F PPM1L PPP1R14A PPP1R14C PPP1R15A PPP1R15B PPP1R3C PPP2R2C PPP2R5A PPRC1 PPT1 PRAM1 PRCP PRDX1 PRDX4 PRKACA PRKCE PRKX PRMT2IP PRNP PROCA1 PROCR PROKR1 PROKR2 PROSER3 PRPH PRPSAP2 PRR19 PRR5 PRR5L PRRG2 PRSS23 PRSS8 PRUNE2 PSAP PSAT1 PSD4 PSEN1 PSEN2 PSIP1 PSMB10 PSPC1 PSPH PSTPIP2 PTGFRN PTGIR PTGS2 PTMS PTPN1 PTPN11 PTPN12 PTPRB PTPRD PTPRF PTS PTX3 PUM3 PUS7 PUSL1 PWWP2A PXDC1 PXMP2 PXN PYROXD2 QKI QPCTL RAB11B RAB11FIP1 RAB20 RAB26 RAB37 RABGGTA RABGGTB RADX RAET1G RAI14 RALA RALBP1 RALGPS2 RAMP3 RANGRF RAP1GAP2 RAPGEF3 RARRES1 RASA3 RASAL3 RASGEF1A RASGEF1B RASGRP1 RASGRP2 RASGRP3 RASL10A RASSF1 RASSF2 RASSF4 RASSF5 RBAK RBKS RBL1 RBL2 RBM11 RBM12 RBM14 RBM19 RBM38 RBM43 RBP4 RCAN1 RCC1 RCN3 RCSD1 RDH13 REEP5 RELB RELL1 RERE RETN RETSAT RGL1 RGS1 RGS14 RGS18 RGS19 RGS2 RGS3 RGS9 RHBDF1 RHBDF2 RHNO1 RHOB RHOH RIC3 RIDA RILPL2 RIN1 RIN2 RIPK2 RIPOR3 RMC1 RMI2 RMND5A RMP64 RNASE13 RNASE4 RNASE6 RNASEH2C RNASEL RND1 RND2 RNF10 RNF103 RNF122 RNF125 RNF128 RNF130 RNF144B RNF175 RNF187 RNF208 RNF34 RNF44 RNF5 RNFT2 ROM1 RPA1 RPAIN RPF2 RPS6KA2 RPS6KA5 RPUSD1 RRM2 RRP7A RRP8 RRP9 RRS1 RSAD1 RSAD2 RSL1D1 RSPRY1 RSRC1 RTN4R RTN4RL2 RUBCN RUBCNL RUSC2 S100A12 S100A8 S100A9 S1PR1 S1PR3 SACS SAMHD1 SAP130 SARAF SARM1 SAT1 SAT2 SATB1 SBF2 SCAMP1 SCARB1 SCCPDH SCFD2 SCIN SCLY SCN4B SCN8A SCN9A SCNN1D SCP2 SCPEP1 SCRN2 SDC1 SDC2 SDC3 SDC4 SDCBP SDCCAG8 SDF2L1 SDF4 SDHB SDR39U1 SDR42E2 SDS SELENOI SELENOT SELL SELP SELPLG SEMA3C SEMA3F SEMA4A SEMA4B SEMA4F SEMA5B SEMA6C SEPHS2 SEPTIN3 SEPTIN8 SERGEF SERINC3 SERINC5 SERP1 SERPINB1 SERPINB6 SERPINB9 SERPINE1 SERPINI1 SESN1 SESN3 SETD7 SFXN1 SGCA SGK1 SGMS2 SGPL1 SGSM1 SH2B2 SH2D1B SH2D4A SH2D7 SH3KBP1 SH3PXD2B SHISA4 SHMT1 SIAE SIGIRR SIL1 SINHCAF SIX5 SKIL SLAMF1 SLAMF6 SLAMF8 SLC11A1 SLC12A5 SLC13A5 SLC15A3 SLC16A11 SLC16A13 SLC16A3 SLC16A6 SLC16A7 SLC17A5 SLC17A9 SLC18B1 SLC19A1 SLC19A2 SLC22A15 SLC25A15 SLC25A16 SLC25A19 SLC25A22 SLC25A29 SLC25A35 SLC25A37 SLC26A11 SLC26A2 SLC26A6 SLC28A3 SLC2A1 SLC2A4RG SLC2A6 SLC2A8 SLC30A1 SLC30A4 SLC31A1 SLC35A1 SLC35D1 SLC35D4 SLC35E1 SLC36A1 SLC37A1 SLC37A2 SLC37A4 SLC38A12 SLC38A9 SLC39A14 SLC39A2 SLC39A8 SLC40A1 SLC43A3 SLC44A3 SLC46A3 SLC49A3 SLC4A3 SLC4A4 SLC66A3 SLC6A6 SLC7A1 SLC7A5 SLC8A1 SLC8B1 SLC9A5 SLC9A9 SLCO2B1 SLCO4A1 SLX9 SMAD7 SMAP1 SMARCA1 SMARCD3 SMG7 SMG9 SMIM1 SMPDL3A SMS SMTNL2 SMYD3 SMYD4 SMYD5 SNAI1 SNAP25 SND1 SNTB1 SNX1 SNX10 SNX18 SNX24 SNX27 SNX3 SNX6 SOCS1 SOCS2 SOCS6 SOD2 SORD SPA17 SPAST SPATA24 SPATA25 SPATS2L SPDL1 SPHK1 SPHK2 SPIC SPNS1 SPOP SPRED3 SPRY1 SPRY2 SPRY4 SPSB2 SPTBN1 SPTBN4 SPTSSA SPX SRC SRD5A3 SRFBP1 SRGAP3 SRGN SRR SRXN1 SSBP2 SSBP3 SSBP4 SSR2 SSX2IP ST14 ST3GAL3 ST3GAL4 ST3GAL5 ST7 ST8SIA4 STAB1 STAC STAG3 STARD13 STARD7 STAT5A STAT6 STEAP3 STING1 STK32C STK36 STOML3 STOX1 STRIP2 STT3A STT3B STX10 STX11 STX12 STXBP5 STYXL1 SUGCT SULF2 SUMF1 SUOX SURF6 SUSD2 SUSD3 SWI5 SYCP3 SYNE2 SYNE3 SYNGR1 SYNJ1 SYNJ2 SYP SYT11 SYT5 SYT7 TAB2 TAF4B TAF6L TAMALIN TANC1 TANGO6 TAPBPL TASL TBC1D1 TBC1D12 TBC1D2B TBC1D7 TBC1D9 TBK1 TBKBP1 TCF7 TCN1 TCP11L1 TCP11L2 TDP1 TDRD7 TECR TENT5A TES TET1 TET3 TFPI2 TFR2 TFRC TGFBI TGFBR1 TGFBR2 TGFBR3 TGM2 THBD THRA TIAM1 TICAM1 TIFA TIFAB TIGD2 TIGD5 TIGIT TIMD4 TIMM10B TIMM17A TIMP2 TIMP3 TIMP4 TINAGL1 TIPE2 TIRAP TJAP1 TJP3 TKFC TLDC2 TLE1 TLE3 TLN2 TLNRD1 TLR10 TLR2 TLR3 TLR5 TLR6 TLR7 TM2D2 TM4SF18 TM6SF1 TM6SF2 TM9SF2 TMBIM1 TMC8 TMED10 TMEM120B TMEM132A TMEM144 TMEM145 TMEM150A TMEM150B TMEM156 TMEM158 TMEM177 TMEM181 TMEM187 TMEM204 TMEM205 TMEM220 TMEM222 TMEM229B TMEM267 TMEM38B TMEM44 TMEM45B TMEM50A TMEM53 TMEM59 TMEM86A TMEM9 TMPRSS6 TMUB1 TNF TNFAIP1 TNFAIP2 TNFAIP3 TNFAIP6 TNFRSF18 TNFRSF1A TNFRSF6B TNFSF10 TNFSF11 TNFSF12 TNFSF13 TNFSF14 TNFSF18 TNFSF9 TNIK TNIP1 TNIP2 TNIP3 TNNI2 TOX TP53I13 TP53INP1 TP53INP2 TP73 TPCN1 TPD52 TPGS1 TPI1 TPP1 TPPP3 TPST1 TRAF1 TRAF2 TRAF7 TRAFD1 TRAIP TRANK1 TRAPPC5 TREM1 TREM2 TREML2 TRIB2 TRIB3 TRIM2 TRIM23 TRIM31 TRIM36 TRIM38 TRIM45 TRIM47 TRIM7 TRIOBP TRMT1 TRMT6 TRPC6 TRPM2 TRPM6 TRPV1 TRUB1 TSC22D3 TSEN54 TSFM TSHZ1 TSLIG3B TSNARE1 TSPAN11 TSPAN12 TSPAN13 TSPAN17 TSPAN18 TSPAN3 TSPAN4 TSPYL2 TSR1 TST TTC21B TTC39C TTC9 TTLL1 TTLL4 TTYH1 TUBA1A TUBA1B TUBB1 TUBB2A TUBB2B TUBB3 TUBB4A TUBB4B TUBB6 TUFT1 TUT7 TWSG1 TXNDC12 TXNDC15 TXNIP TXNL1 TXNRD1 TYW3 UACA UBALD2 UBE2D4 UBE2H UBE2O UBE2R2 UBE4B UBL7 UBXN8 UCHL1 UGDH ULK1 UNC13D UNC93A UPB1 UPP1 UPRT UQCC3 UQCC4 UQCC5 URB1 URB2 USP12 USP14 UTP15 UTP20 UTP4 VAMP1 VAMP8 VASN VAV2 VAV3 VCAN VCL VDAC2 VDR VEGFA VEGFB VEGFC VIL1 VLDLR VMAC VNN1 VNN2 VOPP1 VPS35L VPS37C VPS37D VSIG4 VSTM2L VWA3B VWA5A WBP1 WBP4 WDFY2 WDFY3 WDR19 WDR4 WDR45 WDR54 WDR7 WDR73 WDR77 WDR83OS WDR91 WEE1 WIPF3 WIPI1 WNT5A WSCD2 WWOX WWP1 XPO5 XRCC1 XYLB YPEL2 YPEL3 YRDC YWHAG ZBP1 ZBTB10 ZBTB47 ZBTB49 ZC3H12A ZC3H6 ZC3H7B ZC3HAV1L ZDHHC12 ZDHHC19 ZFP36L1 ZFP36L2 ZFP90 ZFYVE21 ZHX2 ZMIZ1 ZMYM3 ZMYND10 ZNF10 ZNF12 ZNF165 ZNF217 ZNF219 ZNF239 ZNF283 ZNF296 ZNF300 ZNF311 ZNF32 ZNF358 ZNF362 ZNF385C ZNF395 ZNF467 ZNF469 ZNF473 ZNF503 ZNF507 ZNF575 ZNF593 ZNF618 ZNF672 ZNF674 ZNF688 ZNF706 ZNF784 ZNF791 ZNF821 ZNRF2 ZSCAN10 ZSWIM7
Column: 13071_2020_4239_MOESM4_ESM.xlsx-Table_S5-Unnamed_1
Caption: analysis was performed between N. caninum-inoculated MØs (MØ1H, MØ7, MØHK) and MØC (Additional file **4**)  Additional file 4: Table S4.Bos taurus differentially expressed genes in bovine macrophages infected with Neospora caninum Nc-Spain1H isolate (MØ1H) versus non-infected macrophages (MØC). Table S5.Bos taurus differentially expressed genes in bovine macrophages infected with Neospora caninum Nc-Spain7 isolate (MØ7) versus non-infected macrophages (MØC). Table S6.Bos taurus differentially expressed genes in bovine macrophages inoculated with Neospora caninum heat-killed tachyzoites (MØHK) versus non-infected macrophages (MØC). Table S7.Bos taurus differentially expressed genes in bovine macrophages infected with Neospora caninum Nc-Spain7 isolate (MØ7) versus those infected with Nc-Spain1H isolate (MØ1H)

Genes (1310): A2M AASS ABAT ABCA10 ABCA5 ABCA6 ABCA7 ABCA9 ABCD4 ABCG1 ABHD3 ABI3 ABR ABTB2 ACADSB ACAP2 ACAT1 ACBD5 ACCS ACOD1 ACOT7 ACP5 ACP6 ACRBP ACSF2 ACSL5 ACSS3 ACTG1 ACTN1 ACVRL1 ACYP1 ADAM10 ADAMTS14 ADAMTS7 ADARB1 ADGRE1 ADGRE5 ADGRF5 ADHFE1 ADO ADORA2A ADORA3 ADSS1 AGMAT AGO1 AGO4 AGPAT2 AGPAT4 AHCYL2 AK4 AKAP11 AKAP12 AKT3 ALAS1 ALCAM ALDH6A1 ALDH7A1 ALDH9A1 ALDOA ALOX5 ALPK1 AMOT ANKRD22 ANKRD29 ANKRD33 ANKRD37 ANKRD39 ANKRD66 ANXA2 AOAH AP1S2 APBA1 APBB2 APH1B APOBR APOE APOLD1 APPL1 AQP9 ARAP3 AREG ARG2 ARHGAP12 ARHGAP15 ARHGAP24 ARHGAP26 ARHGAP30 ARHGEF1 ARHGEF12 ARHGEF16 ARID4A ARL4C ARL6IP1 ARMCX6 ARRDC3 ARSG ARSK ARTN ASAP3 ASGR2 ASS1 ATAD2B ATF2 ATG4C ATOSA ATP1A1 ATP2B1 ATP6V0A1 ATP6V0B ATP6V0D1 ATP6V0D2 ATP7A ATP8B4 ATRN ATRX AUTS2 AVIL AVPI1 B3GNT3 B4GALT6 BAK1 BATF3 BAZ2B BBX BCAR3 BCAS4 BCKDHB BCL2 BCL2A1 BCL2L1 BCL3 BDH2 BGN BHLHE40 BHLHE41 BICRAL BLTP3A BMP1 BOLA3 BROX BRWD3 BST1 BTG2 BYSL C12orf75 C17orf67 C1GALT1 C1orf159 C1orf54 C2CD2L C3AR1 C3orf70 C5orf24 C6orf132 C6orf141 CA12 CA2 CACUL1 CALCOCO1 CALCRL CALHM6 CALM2 CAMK1G CAPN11 CAPN2 CAPS CARD19 CARD9 CARF CARHSP1 CARMIL1 CASS4 CAT CATIP CAVIN3 CBL CBR3 CBX7 CCBE1 CCDC152 CCDC186 CCDC50 CCDC80 CCDC88C CCDC9B CCL14 CCL2 CCL20 CCL22 CCL4 CCL5 CCND3 CCNG2 CCPG1 CD163 CD276 CD2AP CD302 CD37 CD38 CD4 CD40 CD44 CD59 CD80 CD82 CD84 CD86 CDA CDC25B CDC42EP2 CDC42EP4 CDC50A CDCP1 CDH17 CDK1 CDK19 CDKN1A CDKN2D CDON CDS1 CEBPE CEP83 CERT1 CH25H CHD6 CHI3L2 CHST15 CHST7 CHSY1 CIITA CILK1 CISH CKAP2 CKB CLBA1 CLCC1 CLCF1 CLCN5 CLDN1 CLEC12A CLEC1A CLEC5A CLEC6A CLEC7A CLIC1 CLIC2 CLIP2 CNN3 CNNM3 CNNM4 CNOT6L CNRIP1 CNST CNTFR COL14A1 COL5A1 COLEC12 COQ8A COXFA4L3 CPA3 CPD CPM CPNE2 CPNE3 CPT1A CREB3L3 CREBRF CRISPLD2 CROT CSAD CSF1 CSF2 CTDSPL CTNNBIP1 CTSO CTSZ CTTN CTTNBP2 CUL4B CUL5 CUTC CX3CL1 CXCR5 CYB561A3 CYB5A CYBRD1 CYP1A1 CYP1B1 CYP27B1 CYP2U1 CYP2W1 CYP4V2 CYP51A1 CYTH4 CYTIP DAB2 DBP DBT DCSTAMP DCXR DDAH2 DDI2 DDX17 DDX39A DDX3X DEK DENND3 DENND6A DESI1 DHCR24 DHCR7 DHDH DHRS13 DHX40 DIPK2A DLC1 DLGAP4 DLX3 DMP1 DMXL1 DNAJC15 DNM1 DNMT1 DOCK6 DORIP1 DPP3 DPP9 DPY19L3 DPY19L4 DPYD DRAM2 DRC11 DTNB DTX1 DUSP1 DUSP18 DUSP2 DUSP26 DUSP4 DUSP6 DYNLRB2 EBI3 ECE1 EDA EDEM3 EDN1 EEF1AKMT3 EEIG1 EEPD1 EFHD2 EGR1 EGR2 EHBP1L1 EHD4 EHHADH EIF2AK2 EIF2B3 EIF4EBP2 EIF5A2 ELK4 ELL3 ELN ELOVL1 ELOVL5 EMB EMILIN2 EMP1 EMP3 ENAH ENO3 ENPP1 ENPP5 EOGT EPAS1 EPG5 EPHB3 EPHX1 EPOR EPS15 EPS8 ERG ERMP1 ERN1 ESCO1 ETNK1 EVI5 EXT1 EZH1 EZR F13A1 F2R F2RL1 F2RL2 FAABTP FABP4 FADS2 FADS3 FAIM FAM120A FAM135A FAM167B FAM177A1 FAM181B FAM20A FAM20C FANCE FAR2 FBXL20 FBXO30 FCAR FCHO2 FCHSD2 FDFT1 FECH FGD3 FGFRL1 FGL2 FGR FHIP2A FHOD1 FILIP1L FKBP5 FLNA FLNB FLT1 FLT3LG FMNL1 FMNL3 FMO5 FNBP1 FNDC3B FNIP1 FOLH1 FOS FOSL1 FOXJ3 FOXN2 FOXO3 FOXO4 FOXP4 FOXRED2 FRMD4A FRS2 FSCN1 FUCA1 FYTTD1 GADD45A GADD45G GALM GALNT3 GALNT6 GALNT7 GAPT GAS1 GAS2L3 GAS6 GAS7 GATAD2B GATM GBE1 GBP5 GCFC2 GCNT1 GDA GEMIN7 GFPT1 GFRA2 GJB2 GLA GLDN GLG1 GLIPR1 GLT1D1 GLUL GMPPB GNA15 GNAQ GNB4 GOLGA7B GP2 GPAT3 GPC1 GPD1L GPI GPNMB GPR132 GPR155 GPR34 GPR35 GPR65 GPR84 GPX3 GRAMD1C GRK5 GTF3C4 GUCY2D GXYLT2 GYG2 HADH HAS2 HCK HDAC9 HDGFL3 HECA HES1 HES2 HFE HGF HIPK3 HIPK4 HIVEP3 HK1 HLA-DMA HLCS HLTF HMGA1 HMGCS1 HMOX1 HMOX2 HOPX HPCAL1 HPCAL4 HRAS HRH2 HSD3B7 HSPA12B HSPG2 HTR1E HTR7 HYAL2 HYCC1 HYKK IDI1 IDS IER2 IER3 IFI44 IFI6 IFIT1 IFIT2 IFIT3 IFIT5 IFNGR1 IFRD1 IGF1 IGFALS IGFBP4 IGFBP6 IGLON5 IGSF3 IL10 IL17RC IL17REL IL1B IL1RAP IL1RN IL21R IL27 IL2RB IL36A IL36B IL36G IL4R IL6 IL6R IL7R INF2 INSIG1 INTS8 IPCEF1 IPMK IPO4 IQGAP2 ITGA4 ITGA5 ITGB5 ITGB6 ITGB8 ITPR3 ITSN1 IVD JADE2 JAG1 JAM2 JAML JMY JSRP1 JUNB KANK2 KAT2B KCNK9 KCNN4 KDELR3 KDM8 KIF13B KIF1B KIFC3 KLF10 KLF15 KLF3 KLHL22 KLHL24 KLHL28 KMT5C KRT79 L3HYPDH L3MBTL3 LAP3 LAT LBH LDHA LEPROTL1 LFNG LIMD1 LIMK2 LIMS2 LLGL2 LMNA LMO2 LNPEP LPAR2 LPAR5 LPCAT2 LRBA LRCH3 LRFN4 LRP8 LRRC25 LRRC32 LRRC40 LRRC58 LRRC59 LRRC71 LRRN4CL LSS LTB4R LTBP2 LTN1 LVRN LY6E LY9 LYN LYST LYVE1 LYZ MADD MAF MAFF MAGEE2 MAGEH1 MAGT1 MAML2 MAN1A1 MAN1A2 MANF MAOA MAP1A MAP2K6 MAP3K1 MAP3K2 MAPK11 MAPK12 MARCHF1 MARCHF9 MARCKS MARCKSL1 MARF1 MAT2B MBD5 MBNL1 MBNL2 MBTD1 MCCC1 MCCC2 MCEMP1 MCOLN2 MDFI MEDAG MEF2B MEGF8 METRNL METTL1 METTL4 MFSD11 MGST1 MIB1 MICAL1 MICAL2 MICALL1 MIER3 MILR1 MIMS2 MITF MLLT3 MLPH MMAB MMP19 MMP2 MMP9 MMUT MN1 MOB1A MOB3A MOV10 MPI MPO MR1 MRC1 MRC2 MREG MRPL57 MS4A3 MS4A7 MSMO1 MSR1 MTARC2 MTHFD1L MTMR12 MTURN MUC1 MXD4 MYCL MYLIP MYO10 MYO18A MYO19 MYO1C MYO1G MYO5A MYSM1 N4BP2L1 NAA16 NAAA NADK2 NAPSA NBR1 NCF2 NCF4 NCOA2 NCOA4 NDRG1 NDRG2 NDST1 NECAB3 NECTIN1 NEDD4L NEK7 NEXN NFIL3 NFKBID NHLRC3 NHSL3 NIBAN2 NIBAN3 NIN NINJ1 NIPA1 NIPAL3 NLRC5 NMB NNT NOCT NOD1 NR1D2 NR3C1 NRG1 NRP1 NTMT1 NUDT14 NUDT16 NUMBL OAF OAS2 OAT ODAD4 OSBPL1A OSGIN1 OSM OSMR OXCT1 P2RY12 P2RY13 P2RY2 P3H3 P4HA2 PABIR2 PACC1 PADI4 PAFAH2 PAK1 PALM PALM2AKAP2 PAN3 PAQR5 PARM1 PARP12 PARP8 PARVB PBX4 PBXIP1 PC PCCA PCCB PCGF5 PCP4L1 PCYOX1 PCYT1A PDCD1 PDCD4 PDE3B PDE7A PDE7B PDE9A PDGFA PDGFC PDK2 PDLIM5 PDLIM7 PDP2 PDPN PDPR PDXK PEAK1 PECAM1 PECR PELI3 PGBD5 PGK1 PGM2 PGRMC1 PHACTR1 PHACTR2 PHC3 PHGDH PHIP PHLDB3 PHOSPHO1 PHTF2 PIEZO1 PIGH PIGX PIK3CD PIK3IP1 PIK3R5 PITPNM1 PITPNM2 PJA2 PKIG PKM PKP4 PLA2G4A PLA2G4F PLA2G7 PLAU PLAUR PLB1 PLCL1 PLEK2 PLEKHA1 PLEKHA2 PLEKHM2 PLIN2 PLK2 PLK3 PLPP2 PLXDC2 PLXNA1 PLXNA2 PLXNB2 PLXNC1 PMP22 PNRC1 PODXL2 POFUT4 POGLUT3 POLR1C POP1 PPA1 PPARA PPARG PPEF2 PPFIBP2 PPM1K PPP1R12A PPP1R14C PPP1R15A PPP2R2C PPP2R5A PPT1 PRAM1 PRCP PRDX1 PRDX5 PRKCE PRKD3 PRNP PROCR PROKR1 PROKR2 PRPSAP1 PRR5L PSIP1 PSMB10 PTGER2 PTGER4 PTGIR PTGS2 PTP4A2 PTPN9 PTPRD PXMP2 PYROXD2 QKI RAB26 RAB37 RAB3IL1 RABGGTA RAET1G RALGPS2 RANGRF RAP1GAP2 RAPGEF3 RARA RARG RASA2 RASA3 RASAL3 RASGEF1A RASGRP3 RASGRP4 RASL10A RBL1 RBL2 RBM11 RBP4 RCBTB1 REEP4 REL RELL1 RELT RERE REV3L RFX2 RGS14 RGS16 RGS18 RGS19 RGS3 RHBDF1 RHOB RHOG RHOH RILPL1 RIMKLA RIMOC1 RIN1 RMDN2 RMND5A RNASE13 RNASE4 RNASE6 RND1 RND2 RNF122 RNF125 RNF128 RNF141 RNF144B RNF38 RPS6KA5 RRAS RSRC1 RUSC2 S100A12 S100A2 S100A8 S100A9 S100B S1PR1 S1PR2 SAMHD1 SAMTOR SASS6 SATB1 SBF2 SCAMP1 SCFD2 SCN4B SDC1 SDC2 SDC4 SDS SEC62 SECISBP2L SEL1L SELL SEMA3A SEMA3C SEMA3F SEMA4C SEMA4D SEPTIN3 SEPTIN5 SERINC5 SERPINB1 SERPINE1 SERTAD3 SESN1 SESN3 SFMBT2 SFN SFT2D3 SGCA SGPL1 SGPP1 SGSM1 SH2B2 SH2D4A SH3BP4 SHFL SHPRH SIPA1L3 SIRT6 SLA SLAMF1 SLC11A1 SLC12A4 SLC16A3 SLC16A5 SLC16A6 SLC16A7 SLC17A5 SLC18B1 SLC25A42 SLC25A46 SLC26A2 SLC27A1 SLC28A3 SLC2A13 SLC2A4RG SLC2A6 SLC30A1 SLC30A4 SLC35E4 SLC36A4 SLC37A1 SLC37A2 SLC39A11 SLC39A2 SLC39A6 SLC39A8 SLC40A1 SLC44A3 SLC46A3 SLC48A1 SLC4A3 SLC66A3 SLC7A8 SLC9A9 SLCO2B1 SLCO4A1 SLCO4C1 SLK SMAD7 SMARCA1 SMC1A SMC2 SMG1 SMG9 SMPDL3A SMYD5 SNAI1 SNN SNX10 SNX27 SNX6 SOCS1 SOCS2 SOCS3 SOD2 SORD SP3 SPATS2L SPHK1 SPICE1 SPNS1 SPRED3 SPRY4 SPX SQLE SRC SREBF2 SRGAP3 SRR SRXN1 ST14 ST8SIA4 STAB1 STAG3 STAR STARD13 STEAP3 STING1 STRIP2 STT3B STX3 STXBP5 SUCNR1 SULF2 SUMF1 SUSD3 SUZ12 SYCP3 SYNE2 SYNJ1 SYP SYT11 SYT7 TAB3 TAF9B TAGLN2 TBC1D1 TBC1D12 TBC1D15 TBC1D16 TBC1D2 TBC1D30 TBC1D32 TBC1D4 TBC1D5 TBC1D9 TBKBP1 TBL1XR1 TCF4 TCIRG1 TCP11L2 TENT5A TES TET1 TET2 TET3 TFPI2 TGFBI TGFBR1 TGFBR2 TGFBR3 TGM1 TGM2 THBD TICAM1 TIFAB TIMP1 TIMP3 TIPE3 TLDC2 TLE3 TLN2 TLNRD1 TLR10 TLR2 TLR5 TLR6 TM2D3 TMBIM1 TMC8 TMED5 TMEM140 TMEM144 TMEM14A TMEM150B TMEM158 TMEM204 TMEM215 TMEM222 TMEM245 TMEM38B TMEM40 TMEM44 TMPO TMX3 TNF TNFAIP6 TNFRSF18 TNFRSF1B TNFRSF21 TNFSF11 TNFSF9 TNIK TNIP1 TNK1 TNK2 TNNI2 TNRC6C TNS2 TOR1AIP2 TP53INP1 TPCN1 TPD52 TPGS1 TPP1 TRAF1 TRAF3IP3 TREM1 TREML2 TRIB1 TRIB3 TRIM23 TRIM31 TRIM45 TRIM8 TRPM6 TRPV1 TSEN54 TSFM TSKU TSPAN11 TSPAN13 TSPAN14 TSPAN18 TTC9 TTLL1 TTYH1 TUBA1A TUBA1B TUBB1 TUBB2A TUBB4A TUBB4B TULP3 TUT7 TXN TXNRD1 UACA UBE2H UBE4A UCHL1 UGCG UGDH UHMK1 ULK1 UNC13D UNC93A UPB1 UPP1 USF3 UTRN VASH1 VASP VCAN VCL VEGFB VEGFC VMAC VNN1 VPS13C VPS37D VPS41 VSIG10 VSIG4 VSTM1 VSTM2L VWA3B VWF WASHC4 WDFY3 WDR1 WDR19 WDR4 WDR77 WNT10B WNT5A WSCD2 WWOX WWP1 XG XPNPEP2 XYLB YIF1B YJEFN3 YPEL2 YPEL3 ZBED6 ZBTB14 ZBTB33 ZBTB37 ZBTB9 ZC2HC1A ZC3H12C ZCCHC14 ZDHHC18 ZFP36 ZFP82 ZFYVE21 ZHX2 ZKSCAN1 ZMAT3 ZMIZ1 ZMYND10 ZNF165 ZNF217 ZNF311 ZNF362 ZNF367 ZNF395 ZNF513 ZNF518A ZNF609 ZNF652 ZNF770
Column: 13071_2020_4239_MOESM4_ESM.xlsx-Table_S6-Unnamed_1

Paper: PMC7382829
